Paper: PMC10135936
Source: Rummagene, which extracts columns of genes from supplementary tables. Genes are given as human symbols even where the study used another organism, and not in the table's order.

Column: biomedicines-11-01098.nxml--Unnamed_0
Caption: the literature, such as AML patients with PML-RARA, RUNX1-RUNX1T1, and CBFB-MYH11, as shown in **Table 2**  Correlation between mutations and immunophenotypic profilesCD34CD117CD19CD13CD33HLA-DRMPOCD7CD123CD64CD38CD11bCD56CD14CD2CD15CD25CD99
Genes (15): ANPEP, CD14, CD19, CD2, CD33, CD34, CD38, CD7, CD99, FCGR1A, FUT4, IL3RA, KIT, MPO, NCAM1
